Paper: PMC8067471
Gene lists read by software from the paper's tables and supplementary files (Rummagene). Names were converted to human gene symbols, whatever the organism studied; row order is not kept.

Column: biomedicines-09-00391.nxml--Unnamed_0
Caption: in a wide range of reactions including electron transfer, oxidation, reduction, and disproportionation [4] (**Table 2**)  Copper-dependent Enzymes and basic propertiesATOX1 regulated Copper PumpsATP7BCopper ReductasesSTEAP2STEAP3STEAP4CYBDRCopper OxidasesFV+VIIIHEPHHEPH1LCOX CuA (II) CuB (I)Copper Quinone Amine OxidasesLOXL1LOXL2LOXL3LOXL4AOC1AOC2AOC3FGly GenerationFGly Activated SulfatasesARSBARSDARSFARSEARSGARSHARSIARSJARSKGALNSGNSIDSSTSCopper Amine OxidasesPAMPHMPALTYRMOXD1Cu/Zn Superoxide DismutasesSOD3CCSAPPAPLP1APLP2Cu-CCS Regulated Enzyme
Genes (33): PAM, ARSG, ARSF, MOXD1, IDS, STEAP2, SOD3, AOC2, STEAP3, AOC3, STS, TYR, ARSD, APLP2, HEPH, LOXL3, ARSK, CCS, LOXL1, ATP7B, ARSJ, STEAP4, GALNS, APP, APLP1, ARSL, GNS, LOXL4, LOXL2, ARSB, AOC1, ARSI, ARSH
